Paper: PMC10810452
Gene lists read by software from the paper's tables and supplementary files (Rummagene). Names were converted to human gene symbols, whatever the organism studied; row order is not kept.

Column: ppat.1011943.s007.xlsx-Supplementary_Table_1-Gene_name
Genes (210): ABCD3, ACLY, ACTB, AGK, AIFM1, ALB, ARHGAP15, ATAD3A, ATAD3B, ATP1A1, ATP5F1A, ATP5F1C, BCLAF1, CAD, CAND1, CAPRIN1, CD79B, CHD1L, CHST12, CLPX, CLTC, COL1A2, COL4A2, COPA, CP, CTTN, DDX1, DDX17, DDX21, DDX3X, DDX5, DHX30, DHX9, DPY19L3, DSC1, DSG1, DSP, DYNC1H1, EEF1A1, EEF1D, EEF1G, EFTUD2, EGF, EIF3A, EIF3B, EIF3C, EIF4B, EIF4G1, EPRS1, EPS8L2, EWSR1, FASN, FGB, FLG, FLG2, FN1, FPGT, FUS, GAPDH, GAPDHS, GLDC, GPI, GTF2I, H1-3, H1-5, H2AC4, H4C1, HBA1, HBG1, HNRNPA2B1, HNRNPA3, HNRNPC, HNRNPH1, HNRNPK, HNRNPL, HNRNPM, HNRNPR, HNRNPU, HNRNPUL1, HNRNPUL2, HOMER1, HOMER2, HRNR, HSP90AA1, HSP90AB1, HSPA1A, HSPA5, HSPA9, HSPD1, HTATSF1, HUWE1, IARS1, IDH1, IGF2BP1, ILF2, ILF3, IQGAP1, IRS4, JUP, KATNAL1, KHDRBS3, KRT14, KRT16, KRT17, KRT6A, KRT6B, KRT77, KRT78, LAP3, LDHB, LUC7L, MAGED1, MARS1, MATR3, MTHFD1, MTR, MYBBP1A, NAP1L1, NCOA2, NLRC5, NNT, NOP2, NPEPPS, NUCLEOLIN, NUP205, NUP93, OTUD4, PABPC1, PABPC4, PARP1, PDCD6IP, PPHLN1, PRKDC, PRMT5, PRPF8, RAB28, RARS1, RBM10, RBM14, RBM17, RBM6, RDH14, RNF180, RPL13, RPL15, RPL18, RPL18A, RPL21, RPL23, RPL23A, RPL24, RPL26L1, RPL29, RPL31, RPL35, RPL4, RPL5, RPL6, RPL7, RPL7A, RPLP0, RPS14, RPS16, RPS2, RPS23, RPS25, RPS3, RPS3A, RPS4X, RPS6, RPS8, RTCB, S100A7, S100A8, S100A9, SAFB, SERBP1, SERPINA1, SERPINB12, SF3B2, SLC25A12, SLC25A13, SLC25A5, SNRNP200, SRRT, STT3A, SUCLG1, SUPT16H, SYNCRIP, TCOF1, THRAP3, TNFAIP2, TPR, TRAP1, TRIM28, TUBA1C, TUBA4B, TUBB, TUBB2B, TUBB4B, TYK2, U2AF2, UBA1, UBAP2L, UBC, VIM, XPO1, XRCC5, YLPM1, YWHAZ
